Gene lists read by software from the paper's tables and supplementary files (Rummagene). Names were converted to human gene symbols, whatever the organism studied; row order is not kept.

Genes (1094): ABCA2 ABCC8 ABCD1 ABCF2 ABLIM3 ABR ACAN ACOX1 ACP2 ACSF2 ACTB ACTG2 ACVR1 ACVRL1 ADAM19 ADAMTS12 ADAMTS13 ADAMTS2 ADAT1 ADCY1 ADCY6 ADCYAP1 ADRB3 AGAP1 AGAP2 AGFG2 AGO1 AGO4 AK9 AKNA ALPK3 ALX4 ANKAR ANKRD13A ANKRD18A ANKRD52 ANKS6 APBB1 APOBEC4 APPL2 AQP2 AR ARHGAP17 ARHGDIA ARHGEF39 ARHGEF4 ARHGEF40 ARID4A ARID5B ARK2C ARL10 ARMC5 ARMH4 ARSG ASAP1 ASAP3 ASIC1 ASIC4 ATCAY ATOH8 ATOSB ATP10A ATP1B2 ATXN1 ATXN2L ATXN7L3 B3GAT1 B3GAT3 BAHD1 BAZ2A BBC3 BBS1 BBS2 BCAR1 BCL11B BCL2L11 BCL6 BCL9L BCLAF3 BEST3 BGN BICD2 BMP1 BMP8B BOD1L2 BORCS8 BPI BPY2 BPY2B BPY2C BRD4 BSDC1 C10orf67 C11orf21 C14orf180 C19orf25 C1orf162 C1orf87 C2CD3 C2orf15 C9orf43 C9orf85 CABP7 CACNA1B CACNA1E CACNA1G CACNA2D4 CACNB1 CACNB3 CADM3 CALHM1 CALM3 CALN1 CAMKK2 CAMTA2 CAPN1 CAPN10 CAPNS1 CAPRIN2 CARNS1 CASS4 CBFA2T3 CBX5 CC2D1A CCAR1 CCDC163 CCDC32 CCDC38 CCDC88C CCDC97 CCL22 CCND2 CCNT1 CCPG1 CD163L1 CD200 CD300E CD302 CD6 CD96 CDC42SE1 CDH13 CDH26 CDHR5 CDK16 CDK19 CDK6 CDV3 CDX2 CEACAM6 CELF1 CELF3 CELF4 CELSR2 CENPP CENPT CEP120 CEP85 CERK CFAP68 CFAP74 CHAD CHCHD5 CHD4 CHDH CHEK2 CHRM1 CHRND CHST3 CHTF8 CIITA CINP CIRBP CIT CIZ1 CLCC1 CLCN7 CLDN19 CLEC16A CLN8 CLUH CNKSR1 CNN1 CNOT1 CNOT12 CNOT3 CNOT6 CNOT6L CNR2 CNTFR COA4 COA8 COG8 COL10A1 COL19A1 COL20A1 COL23A1 COP1 COPS3 CORO2B CPA6 CPEB4 CPLX2 CPNE5 CPTP CRACR2A CRCP CRTC1 CRTC2 CSK CSNK1E CSTPP1 CTCF CTSB CTSH CUEDC1 CX3CL1 CYB561D1 CYFIP1 CYP11B1 CYP11B2 CYP20A1 CYRIA CYTH2 DACT3 DAZL DCAF16 DCANP1 DCDC1 DCLRE1C DCTN2 DDX43 DDX52 DELE1 DENND11 DENND1C DENND2A DES DFFA DGCR6 DGKD DGKE DHX30 DHX57 DIAPH1 DLG2 DLGAP2 DLGAP3 DLGAP4 DMBX1 DMWD DNAAF3 DNAAF9 DNAJB12 DNAJC5 DNHD1 DOCK8 DPP8 DPP9 DPYSL5 DRC5 DRD5 DRG2 DTNA DTNBP1 DUOXA1 DVL3 DYNLRB1 ECE2 EDRF1 EEIG1 EHD1 EHD2 EHMT1 EIF2AK1 EIF2AK2 EIF4G1 ELAC1 ELAPOR1 ELAVL4 ELOF1 EMC7 EME2 ENG ENSA EPHA2 EPM2AIP1 EPN3 EPOR ERBB2 ERGIC1 ERN2 ERO1B ESPL1 ESS2 EXOC7 EXPH5 EYS F2RL3 FAAP100 FAIM2 FAM120C FAM13C FAM193B FAM219A FAM222B FAM227A FAM53C FAM78B FASTK FBXL19 FBXL7 FBXO21 FBXO24 FBXO41 FBXO44 FBXO45 FCGR2A FCRLA FFAR2 FGD3 FHIP2A FHL2 FKRP FLII FLNA FMNL3 FOXK1 FOXO3 FOXP2 FOXR2 FSTL4 FTO FURIN FUT1 FXYD5 GAB4 GAGE1 GALNT16 GALNT6 GANAB GATD1 GBP6 GDI1 GGA1 GGA3 GID4 GIPC3 GJC1 GLI2 GLP2R GLRA1 GMEB1 GMPPB GMPR2 GNAT1 GNB1L GNG13 GNG4 GOLGA6L1 GOLGA6L6 GPAT2 GPAT4 GPATCH8 GPI GPR139 GPR156 GPR17 GPR173 GPR3 GPS1 GRAMD1B GRAP GRB10 GRHL3 GRIA4 GRIK3 GRIN2D GRK2 GSTM3 GUCD1 H6PD HADHA HAL HAP1 HAUS5 HCN4 HDAC5 HDAC8 HECTD1 HEMK1 HERPUD2 HEYL HIF3A HIP1 HIPK2 HLA-DQB1 HLA-E HMGA1 HMGCS2 HMGXB4 HOXA3 HOXA7 HOXB6 HOXC8 HOXC9 HSD11B1L HSF5 HSPB6 HYDIN IFI44 IFT172 IGF2BP1 IGF2BP3 IGFBP5 IGFN1 IGSF9B IL12RB1 IL12RB2 IL16 IL17RA IL17RD IL17REL IL1R1 IL20RA IL6ST IL9R ILRUN INA INF2 INPP5B INPP5K INTS9 IPO11 IQCH IQSEC2 IQSEC3 IRAK3 IRAK4 IRF5 IRF7 IRGQ ISM2 ISY1 ITGA5 ITGAL ITGB4 ITSN1 IVD IYD JADE2 JAKMIP3 JMJD7-PLA2G4B JMJD8 KAT7 KATNIP KCNA5 KCNAB2 KCNB1 KCND1 KCNE3 KCNE4 KCNH6 KCNIP1 KCNJ13 KCNJ5 KCNJ6 KCNK3 KCNQ4 KCTD19 KDM3A KDM3B KDM6B KHNYN KIAA0513 KIAA1210 KIAA1328 KIAA2013 KIF1A KIF21B KIF24 KIF6 KIRREL1 KLF12 KLK4 KMT2A KMT2C KPNA6 KRT1 KRT5 KRT78 KRTAP10-7 KSR2 L1CAM LAIR1 LBH LCAT LCNL1 LDLRAD2 LEP LETMD1 LIF LIN54 LLPH LMF1 LMLN LMTK1 LMX1B LNPK LRCH3 LRP10 LRP8 LRRC14 LRRC75B LTBP3 LUZP1 LYNX1 LYPLA2 LYRM1 MAGI3 MAMDC2 MANEAL MAP1B MAP2K7 MAP3K3 MAPK1 MAPK10 MAPK8IP3 MAPKBP1 MAPRE2 MAPT MARCHF8 MARVELD1 MAS1L MAST3 MAVS MBD3 MCTP2 MDGA1 MECP2 MED1 MED15 MEF2D MEN1 METAP2 METTL2A METTL2B METTL9 MEX3B MFNG MGRN1 MICB MIDN MINAR2 MKRN3 MLKL MLX MLXIP MMACHC MMD2 MMP24 MMS19 MNT MOB3C MPC2 MPI MPPED2 MPZ MRPL30 MRPS16 MS4A15 MTCL2 MTSS1 MUSTN1 MXD4 MXRA7 MYCBPAP MYEOV MYH11 MYO18A MYO1D MYZAP N4BP1 N4BP2L2 N4BP3 NAGA NAGLU NAIF1 NALF2 NANOS2 NBEA NCALD NCAM1 NCAPD2 NCAPD3 NCAPH2 NCKAP1L NCKAP5L NCOA1 NCR3LG1 NCS1 NDST1 NECTIN1 NECTIN2 NEO1 NEU1 NEURL1 NF1 NF2 NFAT5 NFATC4 NFE2L1 NFIA NFIB NFIC NFIX NFKBIB NFX1 NGFR NKAIN1 NKIRAS2 NMNAT2 NOL6 NOVA1 NOVA2 NPLOC4 NPRL3 NPTXR NR5A2 NR6A1 NREP NRG1 NRG2 NRGN NRXN3 NSL1 NT5DC3 NTRK2 NUDCD3 NUDT19 NUPR1 NUTM2D NUTM2G NXF1 NXT2 ODAM ONECUT1 OPA3 ORAI2 ORC2 OSBP2 OXSR1 PABPN1 PACS1 PAPLN PAX2 PAX5 PAX7 PBOV1 PBX1 PCDH1 PCYOX1L PDE7A PDGFRB PDLIM7 PDPK1 PEA15 PEG3 PER1 PER2 PEX26 PFKFB2 PHACTR4 PHAX PHF8 PHLDB1 PIK3CD PITPNA PITPNM2 PKP1 PKP2 PKP4 PLA2G2F PLA2G6 PLAAT5 PLCG1 PLCL1 PLEC PLEKHA5 PLEKHG2 PLEKHG4 PLEKHM1 PLEKHO1 PLEKHO2 PLIN5 PLPPR2 PLXDC1 PLXNA4 PMEL PML PNKD PODN POFUT1 POLE POLR1A POLR1G POLR2A POLR3A POLR3E POMGNT1 POMT2 POR POU2F1 POU2F2 POU3F3 PPARD PPFIA4 PPIA PPIP5K1 PPM1F PPME1 PPP1R11 PPP1R16B PPP1R1B PPP1R7 PPP1R9B PPP2R2C PRCC PRDM2 PRELP PRKAB2 PRKCA PROM2 PROSER3 PRPF3 PRR11 PRR20B PRR20D PRR20E PRSS33 PRSS55 PRX PSG1 PSMA2 PTCD1 PTCH1 PTMS PTP4A1 PTPN3 PTPRN PTPRT QKI QTGAL QTMAN RAB11FIP3 RAB15 RAB37 RAB43 RAB5B RAB6B RAB8B RAD51C RAP1GAP RAP2C RARRES2 RASA4 RASD2 RASGEF1A RASL10B RBBP5 REEP2 RFT1 RFTN2 RHD RHO RIMS4 RIN1 RIN3 RIPOR3 RMC1 RMND5B RND2 RNF44 RORC RPGRIP1 RPL28 RPP25 RPS6KB2 RPS9 RREB1 RSL1D1 RTBDN RUFY4 RYR2 S100A12 SAMHD1 SAP30BP SAR1B SARM1 SCART1 SCD5 SCUBE2 SDC3 SDK2 SEC22C SEC24D SEC61A1 SELENOF SELENON SEMA3G SEMA4F SEMA4G SEPTIN14 SEPTIN3 SEPTIN9 SERF2 SESN2 SETBP1 SETD1A SETD1B SETD2 SF1 SGO1 SGPL1 SGSM1 SH2B1 SH2D5 SH3BP1 SH3BP2 SH3TC2 SHANK3 SHISA7 SHMT2 SHROOM4 SIK3 SIRPB2 SIRT2 SIX5 SKIC2 SLC12A4 SLC13A5 SLC14A2 SLC1A4 SLC22A12 SLC23A3 SLC24A2 SLC25A22 SLC25A3 SLC25A45 SLC26A5 SLC29A3 SLC2A1 SLC30A2 SLC30A4 SLC35A4 SLC35D3 SLC35E1 SLC35E3 SLC39A3 SLC44A1 SLC46A1 SLC6A17 SLC6A9 SLC7A1 SLC7A8 SLC8A2 SLC9A5 SLITRK1 SLX4 SMAD3 SMARCC2 SMG1 SMG5 SMG7 SMIM21 SMPD4 SNAPC1 SNRNP70 SNTN SNX10 SNX22 SNX33 SOX12 SP1 SPA17 SPATA32 SPC24 SPECC1 SPEN SPMIP4 SPN SPOCD1 SPOCK2 SPSB1 SRARP SRF SRRM2 SRRM3 SRRM4 SRRT SSH1 SSR3 ST3GAL1 ST3GAL2 ST3GAL3 STAC2 STARD5 STARD8 STARD9 STAT6 STK36 STMN4 STRA6 STUM STX4 STXBP5L SUFU SUSD6 SYNGAP1 SYNGR1 SYNGR2 SYVN1 SZRD1 SZT2 TAL1 TANC2 TAT TBC1D13 TBC1D3B TBC1D3C TBC1D3F TBC1D3H TBL3 TBPL2 TBX5 TCEA3 TCF7 TCF7L2 TCL1B TCN2 TEKT4 TET3 TGIF2 TGM2 THSD4 TIFAB TIMM22 TIMM50 TIMM8B TKFC TLCD4 TLE6 TLN1 TMC7 TMC8 TMEM107 TMEM127 TMEM132B TMEM139 TMEM151B TMEM17 TMEM214 TMEM248 TMEM255A TMEM268 TMEM63C TMUB2 TNFRSF11A TNFRSF1B TNFRSF8 TNRC6A TNS1 TNS2 TNS4 TOB2 TOM1L2 TOMM34 TP53BP1 TP53I11 TP53INP2 TP73 TPD52L2 TPM4 TRAPPC10 TRARG1 TRIM62 TRIOBP TRMT61A TROAP TRPC7 TSHZ2 TSNARE1 TSPAN11 TSPAN18 TTBK1 TTC23 TTLL6 TUB TUBA1B TUBB8 TXNDC15 TYRO3 UAP1L1 UBE2QL1 UBE2Z UBL4A UBR1 UBR5 UBTD1 UBXN2A UIMC1 ULBP1 ULK1 UNC13A UNC5A USHBP1 USP4 UVSSA VANGL1 VASH1 VASH2 VAV2 VEPH1 VPS35 VPS41 VPS4A VPS53 VSIR WARS1 WASF2 WDFY1 WDFY4 WDR6 WDR62 WDR97 WDTC1 WHRN WIPF2 WNK2 WTIP WWC2 WWP1 XIRP1 XPC XPR1 XRCC2 XXYLT1 YAE1 YOD1 YY1AP1 ZBTB39 ZBTB4 ZBTB47 ZC3H6 ZDHHC18 ZDHHC22 ZDHHC3 ZDHHC8 ZFAND3 ZFHX2 ZFP36L1 ZFP41 ZFP90 ZFP91 ZFR2 ZHX3 ZKSCAN5 ZMIZ2 ZNF141 ZNF142 ZNF155 ZNF239 ZNF264 ZNF317 ZNF320 ZNF341 ZNF346 ZNF423 ZNF445 ZNF483 ZNF516 ZNF526 ZNF528 ZNF561 ZNF608 ZNF618 ZNF726 ZNF738 ZNF76 ZNF765 ZNF81 ZNF831 ZNF85 ZSCAN32
Column: mmc1.xlsx-hsa-miR-5589-5p-target_symbol

Genes (64): ABCA6 ABTB3 ALKBH4 APC ATP2A1 ATP5MF B4GALT3 BIRC5 C17orf107 CAMTA2 CASZ1 CCAR1 CCDC184 CCDC81 CELF4 CNTNAP1 COL27A1 COLQ CRX DNAJA3 DUS2 DZANK1 ESM1 FRAT2 GNLY HAT1 IFITM5 IQCF1 KCTD17 LRFN1 LRTM2 LUC7L MAP4K1 MARCHF1 MRFAP1 NAALADL1 NHSL1 OTUD7A PHRF1 SARM1 SCAMP5 SELENOM SFRP5 SHBG SLC12A6 SLC18A1 SLC6A1 SMIM7 SMU1 SNAI1 SRRM4 STAT5A TECPR2 TNFRSF10C TOR4A TRPM1 UBN2 USP35 UST WFDC8 ZBTB7C ZFYVE26 ZNF213 ZNF234
Column: mmc1.xlsx-hsa-miR-1247-3p-target_symbol

Genes (138): ADCY6 ADORA3 AKAP13 AKT3 ANKRD52 AQP1 ARF6 ARHGEF9 ATXN1 AUP1 BBC3 BCAP29 BLCAP BMP1 BRD4 BRPF3 BRSK1 CACNG7 CADM4 CAMK2G CBLN1 CCDC117 CDC50A CHST1 CLASRP CPXM1 CREBL2 CREBZF CRIM1 CS CSDE1 CTNNA2 CYB561D1 DDX3X DLG4 DNAJB4 EFNB2 ELF2 ENTPD8 ERBIN ERP29 ETV1 FAM20C FBXL19 FGF9 FOXA1 FOXP1 FSTL4 FXR2 GATAD2B GID4 GPATCH8 GRIA4 GRIN2D H3-3B HOXD4 IGSF9B JAG1 JAZF1 JPH1 KAT6A KAZN KDM6A KIF26B KMT2D LDLRAD2 LRRN1 MACF1 MACIR MAGOHB MAP1LC3A MDM4 MEIS1 MEX3A MOB1B MORC4 MSI1 MXD1 MYCBP2 NCAM1 NEO1 NFIX NMT1 NPTX2 NR4A3 NSD3 NUFIP2 NXF1 NYAP1 PALM2AKAP2 PAN3 PCDH1 PEX10 PEX5 PHF21A PHLDB3 PKDCC PLEKHH1 PTPRF PYURF RAB6B RBM14 RCC2 RIMKLB RMC1 RNF103 SAMD4B SERF2 SLC32A1 SLC4A4 SLITRK3 SMURF2 SNX14 SOX11 SOX15 SP8 SPTBN4 STMN4 SUPT6H SYNGAP1 TAOK2 TAOK3 TBKBP1 TMEM263 TMEM71 TNFAIP8 TOP1 TRIM39 TWIST1 UBE2I UVRAG VEGFA WAC WDR83 ZFP91 ZIC1 ZNF263 ZNF385A
Column: mmc1.xlsx-hsa-miR-1247-5p-target_symbol

Genes (317): A2M ABCD2 ACTR1A ADCY9 ADNP AKAP3 ALDH3B2 ANKH ANTKMT APC ARHGAP5 ARRB1 ARRDC3 ART1 ART5 ASB6 ATP2A2 ATP2B1 ATP2B4 ATP4A ATP6AP1 BARX2 BCAP29 BCL6 BEGAIN BICD1 BMPER BNIP2 BTC C1S C20orf173 C2CD2 CACNA2D3 CAMK2G CAMK2N2 CAND1 CASP2 CAV1 CCDC107 CCDC126 CCDC7 CCDC71L CCDC85A CCDC88C CD1E CD276 CDK17 CDS1 CELSR2 CERK CES5A CHEK1 CHIT1 CHODL CIC CIITA CILK1 CLDN8 CMIP CNTN6 COG5 CREBBP CRMP1 CSRNP3 CTBP1 CYP11A1 CYP27A1 DACH1 DACH2 DBF4B DDX39B DENND1A DERA DNAJC6 DPYSL2 DSC1 DTYMK DYRK2 EBF3 EFNB2 EHMT1 EIF2S1 EIF4H EML2 EPB41L1 EPC2 ERBB2 ERG EVL F5 FAM135B FAM50A FAM86B2 FAT4 FBN2 FBXL4 FBXO24 FGF10 FGF9 FGFRL1 FLRT2 FNBP1L FNDC3A FOXF1 FOXP1 FRMPD4 GAB3 GABRA5 GAGE12F GAGE12G GAGE12I GAGE4 GBX2 GDPD5 GFAP GMPPB GOLT1B GPN2 GRIA3 GRIN1 GTF2B HACD1 HAUS4 HDAC8 HHIPL1 HIPK3 HMBOX1 HMG20A HNRNPA1 HNRNPA1L2 HNRNPR HOXD1 HRK HTR2C HTRA3 IGF1R IMPA1 INPP5B INTS3 IQCC IRAG2 IRF2BP2 KANSL1L KATNA1 KCND2 KCNH2 KDM4A KHDRBS3 KIF20A KLF3 KLHL2 LARP4B LIMCH1 LMNTD1 LRFN1 LRRC30 LRRC36 LRRIQ1 MAGI3 MAN1B1 MAOA MBNL2 MCF2L MDGA2 MDM4 MEIS2 METTL26 MLST8 MNT MORN3 MRC2 MRPL43 MSL2 MSTN MYH11 NAV1 NAV3 NCDN NCOA1 NDE1 NDRG3 NEU4 NFIB NFKBIZ NIPBL NLGN4X NLGN4Y NOC2L NOL7 NR2C1 NR4A2 NRG2 NUPR1 ODC1 OLFML2A OPN5 OR2T27 OTUB1 PABPN1 PAFAH1B1 PAPOLA PAX2 PAX6 PCDH9 PDF PEX7 PHF20 PIK3R1 PIP4P1 PLA2G12A PLEKHH2 PLOD3 PMPCA POGLUT2 POU2F2 PPARGC1A PPP1R7 PRDM13 PRKACG PRKAR2A PRKCE PROZ PRP4K PSMD1 PSMD2 PSMG3 PTPN12 PYGM QKI QTMAN RAB2A RAB5B RALGAPB RANBP17 RANBP3 RASD1 REM2 RGS10 RHBDF1 RHOBTB1 RILPL2 RIMKLB RIOX2 RNF103 RPL35 RPP25 RUVBL2 RYR2 SBK1 SEMA3C SEMA6D SERHL2 SERPINF1 SH2B2 SLC19A2 SLC1A2 SLC25A10 SLC44A3 SLC6A1 SLC6A3 SLITRK5 SMAD1 SMG7 SNAP47 SORCS1 SOX11 SOX12 SP1 SPIN1 SPRY1 STAG1 STK24 SYNCRIP TAC1 TBC1D32 TBPL1 TC2N TCEA3 TESK2 TFAP2B TFAP2C TFAP4 TFDP1 TFF1 TIAL1 TJP1 TMC2 TMED10 TMEM150B TMEM31 TMIGD2 TMSB10 TNRC6B TOR3A TRHDE TRIM31 TRIOBP TRPV5 TTL TUBGCP3 TUT7 UBA3 UBE3A UPF3B VGLL1 VIL1 VSIG8 WDR26 YAF2 ZBTB39 ZC3H12D ZMAT5 ZNF292 ZNF319 ZNF33A ZNF384 ZNF839
Column: mmc1.xlsx-hsa-miR-187-3p-target_symbol

Genes (826): AADACL2 AAK1 ABCA1 ABCC12 ABHD3 ACAD11 ACVR2B ADAM10 ADAMTS5 ADAMTS6 ADAMTSL2 ADIPOR1 ADO AFF2 AGAP1 AGBL5 AIDA AKAP13 AKNAD1 ALDH1A1 ALDH1B1 ALG9 AMMECR1L AMPH ANKFY1 ANKHD1 ANKIB1 ANKLE2 ANKMY1 ANKRD17 ANO1 ANP32B ANXA11 AP1AR AP1G1 AP1S2 APOLD1 AQP12A AQP12B ARF4 ARHGAP11A ARHGAP12 ARHGAP32 ARHGAP40 ARHGEF7 ARK2N ARL4A ARL5A ASB9 ASPA ATAD2B ATAT1 ATL2 ATP10D ATP11B ATP1B1 ATP2B2 ATP6V1G2 ATP7A ATXN1 ATXN1L AXIN2 BAZ2B BCL11A BCL2L2 BCL2L2-PABPN1 BEND4 BEND6 BICD1 BLM BMI1 BNIP3L BOD1L1 BRCA1 BRINP3 BRWD1 BSDC1 BTBD3 BTBD7 BTF3L4 BZW1 C16orf95 C1orf198 C2orf72 C2orf80 C5orf63 CADM2 CALB1 CALM1 CAMTA1 CAND1 CAPN11 CAPRIN1 CAPRIN2 CASP3 CASP8AP2 CBFB CBL CBX5 CC2D1B CCAR1 CCDC117 CCDC126 CCDC144A CCNC CCNYL1 CCR6 CD180 CD44 CD8A CDC27 CDC42BPA CDC5L CDH2 CDHR2 CDK2 CDK5R1 CDKN1B CDR2L CENPE CEP350 CEP57 CETP CFAP210 CFAP47 CFHR5 CHD6 CHGB CHMP4B CHN1 CITED2 CLDN12 CLEC17A CLEC4M CLINT1 CLK4 CLSTN2 CLVS2 CMIP CMTM3 CMTM4 CMTM6 CMTM8 CNOT1 CNOT2 CNOT4 CNOT6L CNOT7 CNTLN CNTNAP3B COA3 COG5 COL21A1 COL24A1 COLEC11 COMMD3-BMI1 COPS2 COPS5 CORIN CORO1C CP CPEB3 CPEB4 CPNE4 CPSF6 CREB5 CRHBP CRTAP CRY1 CSNK1A1 CTCF CTDSPL2 CTNNB1 CTPS2 CUEDC1 CUX1 CXCL12 CYLD CYP1B1 DAAM1 DACH1 DACT1 DBN1 DCAF7 DCLK1 DDI2 DDIT4 DDX19A DDX3X DENND11 DENND1B DEPDC7 DEPTOR DERL2 DERL3 DGKI DHCR24 DICER1 DIO2 DKK2 DLD DMRT2 DMRT3 DNAJA2 DNAJB11 DNAJC14 DNAL1 DPP8 DPY19L3 DPYD DPYSL2 DSTN DYNC1I1 DYNC2H1 DYRK1A E2F3 EBF2 EBF3 ECPAS EDEM3 EFHC2 EFNA1 EGFLAM EIF2AK3 EIF4EBP2 EIF5A2 ELK4 EML6 ENC1 ENTPD7 EPHA4 ERBB4 ERC2 ETFBKMT ETS1 ETV3 FAM13A FAM193A FAM219A FAM53B FBLN1 FBXO11 FBXO22 FBXO28 FBXO31 FBXO33 FBXO43 FCHO2 FER FGF14 FLRT3 FLT1 FNDC3B FNIP2 FNTA FOXRED1 FPGT FREM1 FRK FRMPD4 FRS2 FRYL FSIP2 FSTL5 FUT4 FZD3 FZD8 GABRA1 GABRA3 GABRB2 GATA1 GATA5 GBE1 GCG GCSAML GGA3 GGCT GLCE GLT8D2 GNAO1 GNB1 GNL1 GOLGA4 GON7 GPAT2 GPATCH2 GPATCH2L GPATCH8 GPM6A GPR85 GRIA2 GRM2 GSPT1 GSPT2 GTF2B H3-3A HAPSTR1 HDAC4 HDGF HDX HECTD2 HES6 HGF HIBCH HIPK2 HIPK3 HMGA2 HMGB2 HMGN2 HMGXB4 HNRNPA0 HNRNPA1 HNRNPA3 HNRNPD HOMER1 HOXA7 HOXB5 HOXD10 HOXD8 HS2ST1 HS3ST5 HS6ST3 HTR7 IGDCC4 IGF2BP2 IKBKG IKZF4 IL1RAPL1 IL36RN IMMP2L IMPACT INSIG1 IPMK IPO7 IPO9 IQCJ-SCHIP1 IQSEC1 IRGQ IRX5 ITGB8 ITPR1 ITPRID1 JAKMIP2 KAT6B KCNA5 KCNU1 KCNV2 KCTD6 KDM6A KHDRBS2 KIAA2012 KIT KLF12 KLF7 KLF9 KLHL2 KLHL24 KMT2C KRABD5 KRT23 KRT81 KRT86 KRTAP1-1 KRTCAP2 KSR1 L3MBTL3 LACC1 LACRT LARP4 LCOR LCP1 LDLR LHFPL2 LHX8 LMAN2L LMO3 LMO4 LNX2 LRATD2 LRRC1 LRRC7 LRRN1 LSM14A LSM14B LUC7L3 LYPD6 LYRM9 LYSMD1 LYST MACO1 MAGI2 MAL2 MAML1 MAN2C1 MAP2K4 MAP3K8 MAP3K9 MAP9 MAPK14 MAPK8 MAPKAP1 MAPRE1 MARCHF6 MARCKS MARK1 MEIS1 MEX3B MFAP3 MIER1 MIER3 MINDY2 MKI67 MMAA MMD2 MMGT1 MON2 MORF4L2 MOSMO MPHOSPH9 MPZL2 MRGBP MRTFB MSL1 MSRB3 MXD1 MYB MYBL1 MYLIP MYO16 MYOF MYT1L NAAA NARS1 NBEA NBEAL2 NCKAP5 NCR3LG1 NDEL1 NDFIP2 NDUFB5 NDUFC1 NEUROD2 NFAT5 NFIB NHS NLRP3 NMNAT2 NOMO1 NOMO2 NPAS4 NPC2 NPR3 NPSR1 NR1H4 NR5A2 NRARP NRK NRXN3 NSD2 NSUN7 NUP35 NUP58 NUTM2G NVL ODC1 OSBPL7 OSBPL9 OTUD4 OTX2 PABPN1 PAIP1 PALM2AKAP2 PAPSS1 PARP15 PARP8 PATL1 PBX3 PCDH9 PCGF3 PCSK1 PCSK9 PDE4A PDGFA PDIA6 PDIK1L PDP1 PELI1 PELI3 PFKFB2 PFN2 PGAM4 PGAP1 PGGT1B PHACTR4 PHC2 PHEX PHF12 PHF2 PHLDB2 PHTF2 PIGF PIK3CA PIK3CD PIP5K1B PITPNB PLEKHA3 PLEKHA6 PLK5 PLOD2 PLPP3 PLXDC2 PMM2 PNP PNRC2 POC1A POF1B POLR2G POU2F1 POU4F2 PPARGC1B PPM1K PPME1 PPP1R15A PPP1R26 PPP1R7 PPP2R2A PPP2R5E PPP3CB PPTC7 PRDM2 PRKCH PRP4K PRPF39 PRR3 PRR5L PRRX1 PSAP PSIP1 PTBP3 PTGES3 PTK2 PTPN3 PTPRR PTPRZ1 PURB QSER1 RAB11B RAB15 RAB22A RAB30 RAB32 RAB39B RAB3A RAB3C RAB3GAP2 RAB5B RAB7A RAB9B RAD23B RAD9B RAI14 RALGAPA1 RANBP2 RANBP6 RAP1B RASSF8 RB1 RBBP7 RBFOX2 RBM27 RBM5 RBPJ RBX1 RC3H2 RCAN1 RCN2 REV1 RFPL4B RFX3 RFX4 RGS4 RGS7 RHOT2 RIMBP2 RIMS3 RNF141 RNF2 RNF24 RNF44 RNGTT RNPS1 RORB RPH3A RPS6KB1 RSBN1 RTF1 RTKN2 RUNX2 S100PBP SACM1L SAFB SAFB2 SALL3 SAR1A SARDH SCAF11 SCAPER SCD SCD5 SCHIP1 SCUBE3 SDC2 SDCBP SEC23A SEC23IP SEC24A SEC62 SECISBP2L SEH1L SELENOF SEMA4G SENP7 SEPHS1 SEPTIN14 SERINC5 SERTM2 SETD1A SETD5 SETD9 SF3B6 SFRP2 SH3BP4 SH3RF2 SHE SHTN1 SKIC8 SLAMF1 SLC17A2 SLC17A8 SLC25A21 SLC26A3 SLC2A10 SLC33A1 SLC41A1 SLC4A4 SLC4A7 SLC6A17 SLC7A9 SLITRK5 SMARCA2 SMOC1 SMPD1 SNAP25 SNX1 SNX11 SNX30 SNX32 SOBP SOCS1 SOCS5 SOCS7 SOD2 SORD SOX11 SOX6 SP4 SPATA21 SPATS2L SPCS2 SPNS1 SPON1 SPOP SPRY1 SRGAP1 SRGAP2 SRPK2 SRSF10 SSBP3 STAMBP STARD4 STAT3 STAU2 STK17B STK4 STRAP STYX SUSD5 SYNCRIP SYNGR3 SYNPO2 SYNPR SYNRG TAF1A TAOK1 TARDBP TBC1D22B TBC1D7 TBL1X TBL1XR1 TBX22 TCF4 TCF7L2 TDG TEAD1 TEC TENM4 TERF2 TERF2IP TET2 TFAP2A TGFBR1 THRB THSD7B TIAM1 TIPARP TIPRL TMCC1 TMCO1 TMED7 TMEM129 TMEM132C TMEM151B TMEM165 TMEM167B TMEM178B TMEM218 TMEM230 TMEM245 TMEM41B TMEM64 TMEM74B TMPRSS3 TNFRSF11B TNPO3 TOX TP53BP2 TPM3 TPTE2 TRABD2B TRAPPC10 TRAPPC6B TRIM4 TRIM64B TRIM9 TRPC4 TSPAN5 TSPAN7 TSSK1B TTC28 TTF2 TTLL4 TXLNG U2SURP UBAC2 UBASH3B UBE2E3 UBE2N UBE2V1 UBE2V2 UBE2W UBE3B UBN2 UBTD2 UGCG UHMK1 UNC5CL UPF1 USP21 USP27X USP32 USP40 USP6 USP9X USP9Y UTY VAMP4 VAV3 VGLL3 VKORC1L1 VMAC VPS54 VRK3 VWC2L WAC WASF2 WDR20 WDR55 WEE1 WFDC1 WSB2 WWTR1 XPO4 YAF2 YOD1 YTHDC1 YTHDF3 ZBTB11 ZBTB49 ZDHHC15 ZDHHC2 ZDHHC21 ZEB2 ZFHX3 ZFP36 ZFP36L2 ZIC1 ZMYM2 ZNF148 ZNF207 ZNF264 ZNF275 ZNF326 ZNF362 ZNF385A ZNF385B ZNF536 ZNF549 ZNF595 ZNF616 ZNF618 ZNF654 ZNF704 ZNF75A ZNF780A ZNF805 ZNF814
Column: mmc1.xlsx-hsa-miR-187-5p-target_symbol

Paper: PMC12686728 (part 3 of 3)
